Paper: PMC10882892
Gene lists read by software from the paper's tables and supplementary files (Rummagene). Names were converted to human gene symbols, whatever the organism studied; row order is not kept.

Column: 12886_2024_Article_3317.nxml-Table_1-Gene
Genes (5): PRDM16 POLR1C MED12 PLEC FAT4
